Source: Rummagene, which extracts columns of genes from supplementary tables. Genes are given as human symbols even where the study used another organism, and not in the table's order.

Genes (249): ACTL9, OR9G1, ZG16B, SMARCE1, OR5L1, LATS2, ZNF717, ZDHHC20, OR10AG1, OR2AG2, GZMH, OR4C45, OR52A1, OR8H1, OR52M1, WNT7A, PTPRD, DDX18, OR2B8, FAM177A1, HFE, OR51V1, OR5W2, SLC7A4, ORM2, OR52A5, OR4F15, HLA-DRB4, OR6C3, OR4F6, OR8J2, CYFIP1, OR51E1, ARL6, OR4C46, BPIFA2, ATF6, OR56B2, OR4N5, MASTL, OR5P2, OR5M10, OR4K13, DEFB135, CDHR3, OR5AR1, OR8I2, OR6K3, NKAIN2, BBLN, OR5D18, PARP14, VN1R4, ZNF738, OR8J3, TMEM132D, APCS, PDGFA, CLPSL2, RAB40B, OR5T1, DEFA5, FRYL, TWSG1, OR2M2, ZNF404, GBP5, OR5M3, NDST4, OR51I1, OR52P1, OR13H1, OR12D3, AIMP2, SMIM29, CYP4F22, OR9A4, CBR3, OR4K15, HTRA3, ERCC8, OR5D13, OR52D1, OR8U9, OR2W1, SIGLEC14, ZNF850, HLA-DQB1, P2RX6, GBP4, ITGB2, OR2AG1, CCNG1, OR5I1, OR4A47, OR4K14, OR8K1, OR5AP2, OR51G1, OR2B3, OR5F1, ZNF280B, MARK2, OR2B11, MAGEB17, LRRTM4, OR7G1, OR4C5, TNFRSF14, OR10J5, SYT10, OR7C2, SUCLG2, OR2Z1, OR7D4, SIRPA, OR4A15, CYP4X1, HOMER2, OR5T2, OR4L1, SH3TC1, APOL3, ZNF596, OR51G2, OR1F1, SLC7A13, OR5D16, CHST4, SIGLEC8, OR5M9, GZMB, OR2B2, IGLL5, LILRB3, OR4K3, OR4C11, HDHD5, ISX, TOMM40, KRT10, HLA-A, OR1C1, ZNF311, CUX2, POLR3GL, OR5J2, MT2A, USP25, NOS2, OR4D1, LILRA5, KRTAP4-7, TDRD7, OR5B21, OR6S1, HLA-DQA1, OR2G2, CCDC93, YME1L1, CES1, TIGD1, IWS1, CYP4B1, THOC5, PTPRJ, OR4C15, OR2F1, OR4K17, TUBA3E, OR8U8, LGALS9B, SRSF3, TSPAN17, OR8K3, ELFN1, OR8S1, SIRPB1, OR12D2, TUBA3C, CD1D, OR5D14, OR4B1, OR11A1, DPYSL2, TRIM5, ABO, OR2G6, OR4C3, TARP, LGALS9, TAS2R43, TBCK, GNAZ, PARP4, OR8H3, MOB3B, JMY, RGS6, MYO10, BTN2A2, TUBGCP5, HLA-DQA2, OR4F29, OR10G2, ATP13A5, OR5AL1, OR8K5, GSDMC, OR10V1, DUX4, PARP15, IFNA14, OR51I2, KRTAP19-3, TAS2R30, OR4S2, AKR7A2, CYP2C18, MRTO4, PCGF5, CBR1, OR6C2, AUTS2, C10orf67, OR4F21, OR4P4, OR1L3, LILRA2, ADGRE2, BTN3A3, OR9G4, LY6H, OR5AS1, CYP4A11, COL27A1, OR51B2, OR5T3, EIF2AK1, OR52K1, TRAPPC14, ZNF804B, ZDHHC19, OR5M11, OR4A16, TMEM258, LCN2, OR10A7, OBSCN
Column: pone.0086860.s001.xlsx-Table_S3-Unnamed_8
Caption: bp. In total, the probes covered 75,991,642 bp across all chromosomes (Table S1 in **File S1**)  File includes Tables S1–S11. Table S1: The information of aCGH chip designed by Roche NimbleGen. Table S2: The detailed features of CNVs on chromosomes identified in this study. Table S3: Gene contents of CNVs. Table S4: The detailed features of CNVRs on chromosomes identified in this study. Table S5: CNVRs identified in this study in comparison with the previous studies. Table S6: CNVRs commonly identified in all experimental breeds. Table S7: Gene Ontology (GO) analysis of CNVs genes. Table S8: KEGG Pathway analysis of CNVs genes. Table S9: The details of horse-human orthologs genes exist in OMIM. Table S10: The information of quantitative PCR. Table S11: The information of primers used in quantitative PCR.(XLSX)  Click here for additional data file

Genes (94): DPYSL2, CYP4X1, GSDMC, LCN2, CES1, APOL3, KRT10, IFNA14, ITGB2, LRRTM4, TNFRSF14, WNT7A, TRIM5, ADGRE2, USP25, TUBA3C, LILRA2, NKAIN2, TMEM132D, RGS6, ISX, JMY, SIGLEC8, AIMP2, CBR3, APCS, ERCC8, HLA-DQA2, SMIM29, LILRB3, SLC7A4, GZMB, LGALS9, OR5F1, ARL6, GNAZ, DUX4, ORM2, SRSF3, DEFA5, NDST4, MAGEB17, TAS2R30, CYP4A11, HTRA3, PTPRJ, ABO, THOC5, AKR7A2, LATS2, TWSG1, OR5I1, OR1F1, PTPRD, TDRD7, OR2F1, PDGFA, YME1L1, SMARCE1, GZMH, PARP14, ATF6, BTN2A2, CD1D, EIF2AK1, PARP15, SIRPB1, OBSCN, DDX18, GBP4, MT2A, MYO10, COL27A1, ELFN1, CYFIP1, PARP4, TAS2R43, HLA-DQB1, MARK2, BTN3A3, LY6H, TOMM40, GBP5, SUCLG2, HOMER2, CYP4B1, MASTL, HLA-DQA1, CCNG1, HLA-A, TIGD1, TUBGCP5, CYP4F22, CBR1
Column: pone.0086860.s001.xlsx-Table_S9-Table_S9_The_details_of_horse-human_orthologs_genes_exist_in_OMIM

Genes (7): CYP2C18, EIF2AK1, CYP4X1, CYP4F22, NOS2, CYP4B1, CYP4A11
Column: pone.0086860.pdf-4-Homologous

Paper: PMC3907382
